Paper: PMC4453840
Gene lists read by software from the paper's tables and supplementary files (Rummagene). Names were converted to human gene symbols, whatever the organism studied; row order is not kept.

Column: bjc2014385x5.xls-Supplementary_Table_2-Unnamed_5
Caption: Click here for additional data file
Genes (45): ENC1 ANKRD37 BNIP3 HEYL CLDN7 TMEM141 LGALS3 BEX2 KDM3A ULBP1 MLF1 SLC12A2 PGK1 PRSS23 L1CAM ACTL6B VEGFA PROX2 BTNL9 DDA1 FDPS SIX6 SFPQ CKB ANTXR2 LPIN1 P4HA1 SLC6A6 ELFN2 CDK19 DHCR7 CT55 IDI1 FASN CST1 FAM162A INSIG1 CCL2 ACAT2 FGF11 SH2D4B MSMO1 SPAG4 SQLE HMGA2

Column: bjc2014385x6.xls-Supplementary_Table_3-Unnamed_5
Caption: Click here for additional data file
Genes (7): FAT4 LRP1B ADAM12 CD47 ASIP DORIP1 RASSF8

Column: bjc2014385a.nxml--Unnamed_0
Caption: between Panc-1RR and Panc-1. From this analysis, 100% validation of microarray results was observed (**Table 1**)  Validated genes differentially expressed in radioselected Panc-1RR vs parental Panc-1 cell lines (fold change ratio shown)Gene nameFDPSACAT2AG2CLDN7DHCR7ELFN2FASNSC4MOLSLC12A2SQLEIDI1
Genes (10): FASN DHCR7 ACAT2 FDPS MSMO1 IDI1 SQLE CLDN7 ELFN2 SLC12A2
